Source: Rummagene, which extracts columns of genes from supplementary tables. Genes are given as human symbols even where the study used another organism, and not in the table's order.

Genes (18): RPS19, RPS29, RPS27, RPS28, RPS13, RPS21, RPS25, RPS18, PSMD1, RPS24, RPS26, RPS23, RPS17, RPS20, FAU, RPS16, RPS15, RPS5
Column: 41467_2025_64205_MOESM1_ESM.pdf-0-Samples

Paper: PMC12528686
